Paper: PMC11336430
Source: Rummagene, which extracts columns of genes from supplementary tables. Genes are given as human symbols even where the study used another organism, and not in the table's order.

Column: main.nxml-Table_1-Gene_Symbol
Genes (6): MMP13, RIPK3, HSP90AB1, CYBB, TRAF5, ACAN
